Source: Rummagene, which extracts columns of genes from supplementary tables. Genes are given as human symbols even where the study used another organism, and not in the table's order.

Genes (1144): COL12A1, C3orf70, MZT2B, STAT5A, RPL13, TMEM141, BTBD8, CCDC97, STRIP2, ZNF493, TK1, ASCL2, GABRG2, IL16, ATP6AP2, SPINK5, RANGAP1, HS3ST3B1, MAG, PFAS, FREM2, PLAAT4, FYB2, TMEM201, PHLDA2, RPUSD2, PELI1, CYP26B1, PWP2, STARD4, DLX3, ENHO, PEX6, CHAC1, MCM2, BCAS4, WRAP53, ERV3-1, SUV39H1, KRT8, FAU, EMG1, DAPK2, NUP188, CTU2, POLE4, CADPS2, BLK, ITGB7, HCFC1, SUCO, RIMS1, POF1B, PRPF6, PSMC3, MON1A, INHBB, ENPP4, MIER2, MEF2C, VASH2, ANK2, GDPD1, NIPAL2, ZCCHC2, ATP1B1, PKP3, IFIT3, ZNF112, TMEM50B, NPNT, IPO4, PRPF19, APEH, GTF3C5, NUDT1, EIF5A, SAMD9L, OXCT1, AGO4, DOHH, RGCC, COQ8A, PALMD, SP100, CLU, WDR18, SLC25A6, PMPCA, IGDCC4, PDK4, ARHGEF3, EPS15L1, POLR2E, LPAR6, TRAIP, SOCS2, MRPL11, BTN3A3, TRDMT1, C1orf116, ZNF418, GADD45GIP1, GPS1, TPGS1, NTN4, MX1, ADPRS, RUVBL1, KRT13, CLGN, ZNF546, AIMP2, MTHFD1L, GNB1L, PDCD11, OBP2B, ANXA1, ARMCX1, SLC24A3, GRWD1, H4C3, ZC3H3, ARL4D, SLC27A4, SERPINI1, MISP, MBOAT1, ADAMTS20, SNRPB, SPART, ESPL1, URB2, COL21A1, NPHP3, NR4A2, NUP214, ST8SIA1, IFITM3, NEIL2, RPS17, STXBP5L, RPSA, NDUFS8, RPL18, MMUT, NLE1, NMI, ADGRL2, IVL, TRIM28, CXorf38, POC1A, KIF26A, TUBB4B, APEX2, MRPL21, FAM228B, FAM161A, CTXN1, ENTPD3, PPP2R2C, OASL, HNRNPU, BRMS1, MYBL2, SF3B4, FASTKD4, UQCC2, GALK1, PDCD2L, TIMM17B, FRK, GLRB, STC1, PES1, NOL6, RMI1, GPC6, FAM171B, SIVA1, ITGB8, ANKRD2, BMPR1B, TMPRSS3, ISYNA1, PTGES2, FMO5, RAPGEFL1, USP5, FEZF1, TP53, ZNF396, PLK2, SLC25A11, DDX60L, ZDHHC14, ORM2, CEBPA, RPS5, TMEM45A, RIPOR1, AHCY, OPRD1, WDR46, RIMS2, NOSIP, CENPM, L1CAM, ST3GAL5, EIF6, ZNF594, WDR4, ZNF628, CLCF1, CNTD1, POLRMT, CHERP, SLC6A17, CLUH, RRAS, PRMT1, UBE2S, RBM14, DCTPP1, DTX3L, ATOSA, CHN2, DIPK1A, PON2, PELP1, ABLIM3, TEAD4, MYBBP1A, IER5L, RASD2, BIRC3, COL27A1, SLC13A2, LUM, PRELID1, COMMD5, PROS1, IGFBP5, TLR3, RPS2, CCDC85B, ZNF571, OVCA2, TIMM8B, ZNF14, PLEKHB1, TGM2, RAVER1, SNRK, C9orf72, CCDC3, RPLP0, RNF223, STARD10, FUCA1, IGFBP7, DPY19L3, PPP1R9A, CDT1, SRM, ZDBF2, SCAF1, KIF22, ITPK1, NR2F1, IFITM1, DNLZ, SLC6A14, DNAJC28, TRAPPC5, CLEC7A, POLR1G, PDE5A, TIMM13, ZNF841, DNAJC12, FOXR2, ENDOG, AKNA, ZBTB18, TYSND1, NPM3, PDXP, ME3, CCN1, PRADC1, SHISA2, MTUS1, MRPS18A, COL11A1, RIPOR3, H2AX, GUCY1A2, RNASE4, RCC1, TM4SF1, C15orf62, CLSTN2, STEAP2, LRWD1, PLEKHS1, MST1, GLYATL3, MED23, SCRIB, SAT1, NRIP1, INTS6L, LAGE3, ITGAM, EEF2, KCTD3, GOLGA8B, NIPSNAP3B, GSDMB, ELAPOR1, VWA2, CCT6B, PSMB7, EMP1, HELZ2, LGALS8, RPL35, SNCG, LPCAT2, SF3B5, PRSS23, IFRD2, PKMYT1, SLC35F5, LMX1B, CDK14, FASN, ACOX2, POLR2I, IFIT5, TNNC1, PJVK, FBXO32, GRIN1, SLC17A5, SULT2B1, ITPRID1, TLR6, HPS6, TRAF1, ZNF397, CDH6, MCOLN2, ZNF593, PGM2L1, KIF5C, MRPL38, RIGI, ADAM19, ZNF75A, FSD2, HSPBP1, MZT2A, MRPL37, ERP27, RRP7A, PHB1, SLC4A7, JUN, LGALS3BP, RASSF4, UGCG, IMPDH2, BTG2, GPX4, TONSL, EFR3B, KLF16, RBM42, DYNC2I2, USE1, NOP16, MACROD1, BAHCC1, WNT10B, TMPRSS2, PRMT5, ZNF791, CYP4F22, ZNF587, APRT, NUBP2, UNC5B, CLK1, RPL7A, ANKRD35, CASP4, ZNF175, HSPG2, SLC25A10, BCS1L, CARF, TPSG1, FAM227A, MAMLD1, RCAN1, URM1, AK7, POLD2, ERICH3, PRAG1, ICAM3, NWD1, SOX9, TUBG1, MAGEB17, NXPH4, POMK, ARHGAP42, MAPK8IP2, SHFL, SHMT2, FAS, PIP, AMOT, PRMT7, GTPBP6, SMAD3, ASMTL, ZNF572, CACNA1H, EMP3, MFNG, RSRP1, TCEAL9, HSPB8, GJA1, STEAP4, RNF125, TMEM238, SLC2A4, TFF3, RARA, KCNK3, TRIM52, TUBB, SYTL4, ANKRD10, SRARP, PDE6A, CCNL1, MFAP2, TLR1, CAPS, CD34, SLC5A1, NR5A2, AGR3, GIPR, SLC3A2, KCNJ2, VCX2, IRF2BP1, ARHGDIA, FIS1, AGPAT4, NFATC2, THEM5, ZNF277, PTPRU, DNPH1, ZNF676, WDR54, SCN9A, LAD1, C1QTNF6, EIF3I, CITED2, PPARGC1A, SULF1, SLC19A1, LDLRAD1, NPIPB15, CTSV, GUK1, FAM114A1, YDJC, BYSL, GRIK4, HPGD, NPRL3, ATP5MC1, RPL37A, CALD1, RRP1, YPEL2, SEMA3D, ZFP14, SVIL, C1orf226, EEF1D, SPINK4, LONP1, AURKAIP1, RNF145, ERI3, TMEM178B, RHOBTB3, DGKH, RPS3, ZMYND19, H3C6, JAG2, MRM3, TRMT61A, WDR77, CDC42EP3, AGR2, SPATA7, STMND1, POLR2A, SEPSECS, ATP10D, SURF2, PA2G4, UBA7, C1orf21, CAD, ZSCAN21, ADHFE1, DCN, NCALD, ADGRF1, ZYX, LYPD6B, PADI2, CCDC86, EPHA8, TOMM40, CTSS, FSTL3, AGAP4, PFDN4, SLC33A2, BIN1, ITGB4, STARD5, GALC, RABEP1, HSD17B10, RPL13A, MICAL1, ALOXE3, FKBP4, GEMIN5, SPNS2, EFEMP2, MTFP1, KRT18, AP1M1, SCUBE2, SRGN, POLR1H, ZNF737, PTPN23, FARSA, EFCAB13, RACK1, RPS15, MRTFA, TERT, MRPL52, CHD9, RTN1, MRPS2, PTGER4, SLX9, AQP5, ADAMTSL5, RASAL3, LRP2, SH3PXD2A, ERO1B, SLC25A27, MTCP1, DHX58, SPEF2, SCML1, NTHL1, MCM5, GPR146, CGNL1, RHOD, MYG1, MSX2, PLIN5, PRMT2IP, FKBP7, RPS29, EHF, CXCR4, IFI6, C1R, NOP9, EPHA4, PTGER2, MBD5, TIMP3, AURKB, DHX37, MRTO4, CCN5, FDX2, KHDC4, PFKP, TRIP6, REEP6, EXOSC4, WNT3, CBS, MYC, PCMTD1, STON1, TRIM2, EIF2AK3, SOSTDC1, FOXC1, SEMA3A, RPS6KA4, AGBL2, DDO, PPP1R14B, NT5DC2, SERPINB5, CDH19, EGF, CEACAM6, UGT3A2, RPS21, PGAM5, NTMT1, RPL27, TRANK1, RANBP3L, RPS19, DNAJC22, EREG, NME1, CCNG2, LGR4, PNPLA3, YARS1, INTS1, COPS9, LENG1, CKMT1A, STOX1, ZNF684, ELOVL6, SNRPA, ITGB6, CD9, RPLP1, MGP, MAP1S, FIBCD1, ADM, MTLN, ODAD1, NCF2, KIFC3, PPFIBP2, SELENOW, CHLSN, RPL18A, CPVL, SERPINE2, ROMO1, SARS2, NSUN5, TAGLN2, IFI44, XAF1, PHEX, CNTN3, DEPTOR, XKRX, RAB11FIP2, CDC20, RPTOR, PLEKHF1, CREBRF, SLC7A5, G6PC3, SH3BGRL, SPINK13, DUSP4, RPAP1, ZNF606, TUBA4A, TBC1D8B, MGLL, GPRC5B, C6orf132, ABCG1, NCS1, ATAD3A, SERPINA3, AQP3, RHBG, WDR74, FGF13, ERCC2, NOS1AP, GRIK3, TENM3, JAM2, ERAP2, MED25, STK39, KCNH1, GRHL3, PARP14, TRIQK, SLC25A19, DDX49, TINAGL1, TRIM38, DCXR, TRAP1, NOC4L, POLD1, GET3, TMEM45B, KIF12, ALYREF, MAGEA10, VARS1, MRPL2, ECHDC1, CHRNA10, CLIC6, RAB31, CCDC22, MRPL28, PLK1, NKAIN1, EIF3G, STEAP1, RNASE1, CHD5, NREP, KCNQ5, OAS2, RNASEH2A, CARD16, OAT, DDX54, RPS11, SF3A2, PSMB3, TRAF5, CYP2S1, ANGPT1, SH3KBP1, GPR65, SATB1, DACT1, DOK7, AASS, DIPK1B, CYP39A1, MCRS1, ARHGEF37, GAL3ST1, PRKDC, KCNC1, ABCA1, TMEM98, NUDC, DEGS2, ARSJ, GGT5, RNF139, ADRM1, RERG, THOC6, MRM1, PSMB5, MAPK9, GLT8D2, MCF2L, UBE2M, MRPS34, HMGA1, KRT4, TSPAN1, PARP9, GALNT7, RRP12, RPS14, C6orf141, TRMT112, ANG, EFNA5, MRPL4, AEN, IER3, TSKU, CHSY3, RPL9, IMP4, PCDH18, DDX60, IRAK4, B4GALT2, UBIAD1, APOL1, AZGP1, BCL2, DSCAML1, TIMM50, GRK6, ALDH16A1, NAA10, ZNF296, AK4, SMPDL3A, RPS16, NCMAP, UNC13D, LMNB2, PRPF8, AMY2B, MRPS12, NDUFS6, RETREG1, RUVBL2, ZBED8L, TAPBPL, VCX, SNRNP25, MICOS13, CACNG4, FOXP4, ACTB, VWA5B2, DNAJC27, EFHD1, RGL1, SLC16A2, KRT19, GIMAP2, TBL3, OAS1, RPS6KB2, PEMT, EIF5AL1, SOX6, TLR5, CIB2, TNFRSF12A, LCA5, SDSL, TYRP1, ATP8A1, CCDC124, TXLNB, GREM2, SHISA9, PRKAR1B, TTC5, BORCS7, U2AF2, CD58, CEACAM1, IL4R, GEMIN4, SMTN, PMVK, PHF11, PCYT1B, NDUFB7, PTGS1, PFKFB3, ZNF83, ATP1A3, A4GALT, GCNT2, PSMB6, BMPER, EFTUD2, SLC5A12, ZNRD2, SYNPO, SYBU, IL6R, FZD9, CCDC39, MAP6D1, PCDH20, RBM7, TMEM160, PYCR3, SLC7A1, GASK1B, SF3A1, TIMM10, TMEM123, TRIM9, BCL7C, LRFN1, AKR7A3, SMYD5, FRMD6, INHBE, MEX3B, ABCC12, ACVR1C, FLNA, ZNF354B, CLDN1, CMYA5, MAFB, NUAK1, ECE2, IFIT2, APOD, GALNT5, SERPINA10, CISH, BIK, RDH5, CACNA1D, DEGS1, RPSA2, CAPN8, LAS1L, PPP1R1B, ARID3C, GLB1L2, GOLGA5, CCT7, BBOF1, AVIL, MMP16, MRPL12, FYN, TNFSF10, CCDC150, CD164, RNF157, RNASEH2C, ASNS, TP53INP1, CXCL14, GATA4, ARRB2, KIAA1217, GRIA2, PXDN, ARHGAP45, ARX, GJC3, TENT5C, RPL36, ARMC6, EHD1, CFAP69, PHGDH, AK9, BTN3A1, CNTFR, ADAM22, RPL10, GOLGA8A, CRISP3, MYBL1, ZNF491, CSRNP3, TGFBR3, HECTD3, KLF9, LIN7A, COX7A2L, SLC5A6, PRG4, TNFRSF11A, SEMA3E, TCOF1, S1PR5, MYO15B, CYP27A1, KDELR3, ZNF365, ZNF117, SERINC4, ALDH4A1, TINCR, PLXDC2, NAT10, DNAH7, HMCN1, TUFM, G6PD, THRSP, RASL11B, DDIT4, DPF1, UQCRC1, MATN3, SLC22A17, PUF60, PLA2G3, CD14, ACTG1, ADAMTS15, RNF144B, NOC2L, ZKSCAN1, BAIAP2, KIF27, CRLF1, RPS10, CLPP, NDUFA11, ZFP36L2, RAG1, CLPSL1, EGLN3, LASP1, JMJD4, PXDNL, IFIH1, MCM7, DDX56, SLC2A12, NEK10, GCN1, SART1, ISG15, KLHL24, HGH1, VIM, MRPL24, BOP1, DDX39A, CLEC4F, ZNF300, HAUS7, DDX28, SNX17, IRF9, EXOSC5, E2F1, TLL1, DNAJC3, HYAL1, SLC2A10, NSMF, PGLYRP2, NCAPH2, DPH2, ENPP5, CYC1, RRP9, CHN1, IFIT1, SGTA, SOBP, POLR1A, APOL6, KITLG, BCKDHA, ATG2A, CCDC82, RPL8, FBL, RPS9, CYP4X1, BEX4, CISD3, PNRC1, HK2, ECSIT, POLR2F, NAXE, MAPKAPK3, AJUBA, DKK1, NLGN1, GASK1A, CHCHD6, TUBA1B, EEF1G, TEX14, SEMA3C, CARD19, SMCO3, BOC, SYT17, DGCR6L, PDGFC, MKX, MATN2, HACD4, SERPING1, COL3A1, TBCD, DTYMK, TFAP2B, FOXJ1, TTC14, FMO3, FRY, MRPL54, SDCBP, H2AC25, PLD1, S1PR2, AOPEP, NAA38, KHSRP, CTU1, IL17REL, CFB, SCIN, SRGAP3, CCDC144A, SPARC, TTLL12, FAM20C, PYGL, GRM4, NRGN, EPHA7, KRT80, WDR72, SEMA3G, HAGHL, CAPN5, HSD17B8
Column: DataSheet1.xlsx-Splice_del_vs_Control-GeneID
Caption: Click here for additional data file

Genes (1339): CREBRF, NT5DC2, TAGLN2, COL12A1, ATOH8, SLC7A1, H2AX, MTHFD1L, PPFIA3, TRABD, ADHFE1, HNRNPU, EPS8L1, DMBX1, SLC25A10, AP1M1, LRRN2, ARHGAP29, UBE2Q2, FAH, PFKP, SULF1, IRX4, NR4A1, ZNF582, PALMD, EPOP, HDAC10, SLC25A39, WDR26, ZNF365, NUDT8, BRAT1, TBCD, PTPN18, INHBB, EXOSC5, NCAPH2, OLFML2A, TBCEL, ENHO, RAPGEF3, RAB11FIP2, PYGL, ARRB1, SPINK5, ZNF341, LDLRAP1, E2F1, CAMTA2, DCAF15, CD24, PREX1, TLE1, VARS1, DUS3L, NECTIN1, SLC4A2, GRWD1, FRMD3, NCDN, ACTA2, CD47, SH3BGR, SCAF1, HACL2, P3H3, CHERP, SDF2L1, CYP27A1, IGLON5, SLC4A7, MAG, C9orf72, ATG2A, MAPK9, FBXO32, DPY19L1, KIFC3, MYO1C, HPS6, EREG, CSRNP1, CARF, ABCA1, XAB2, TREX2, VSIG10L, AASS, RNASEH2A, RIMS2, SLC29A1, TPSG1, SIX3, SAMD4B, GJA1, CCNO, RCAN1, ID2, TTLL12, RTN1, OXCT1, CTXN1, AKR1C3, KLHL2, MOB3B, NWD1, SCN1A, NREP, NUAK1, COMTD1, CLEC7A, CC2D1A, MAST1, SLFN12, NIPSNAP3A, APBA3, SGSM3, TRAPPC9, RASD2, KCNQ4, MED15, RRAGD, CARD16, ZNF322, AKR7A3, FZD9, KIF22, ATP6V0C, KIF13B, SBNO2, CD58, CERCAM, PLP1, IFIT3, TEX14, TINCR, C3orf70, ADISSP, TUBA4A, SOX6, ADM2, AKT1S1, TRPM4, GLB1L2, SPATA2L, LIF, PRODH, TMC5, EPN1, RANBP3L, RIPOR1, ADRA2A, ACTR3, TXLNB, LINS1, TSPAN1, NR5A2, ATP6AP2, TIGD5, MATN2, STEAP1, COL16A1, VWA5B2, ZDHHC18, KCNJ2, SCN9A, B4GALT2, NCOR2, CCM2L, SFN, SEMA3A, HSPB8, NDP, TTC21B, C1QTNF6, RPS6KA6, SLC19A1, TAGLN, AGAP3, PELI1, MRPS2, ARMCX4, TSC2, FYB2, CAPN15, SLC35F5, PPARA, TNFRSF11A, MNX1, GLIPR1, GRAMD1A, CXCL12, RPL18A, TGFBR3L, FREM2, SCUBE2, ABAT, MTUS1, PKN3, CCND3, MCM5, HCN2, PKIB, SERPINE2, GRIK4, KCNMA1, RNF146, RAB3B, DIPK1B, PAMR1, ADAMTSL4, S1PR5, RASAL1, CAMK2B, FOXJ1, DEGS1, CPTP, IRF2BP1, MYBBP1A, TGFBR3, CCDC150, GOLGA8B, RAC3, SBF1, CARD19, UBA7, DYNC2I2, GALK1, GRK6, FOXP4, MRM1, SYT17, RAB39B, RAPH1, AMPD2, NTHL1, ABCA2, KIF5C, HMGA1, NIPSNAP3B, CCN5, EIF5AL1, DKK1, SLC8A2, CAPN5, TRIM62, NDRG1, ANKRD34A, FBRS, EPHA7, ZNF780B, SYBU, NFIC, MYO1B, NAA38, CTU1, ITGAM, SOCS2, SLC25A22, C1orf116, CLPP, VEGFB, RUNX1, ADAM8, L1CAM, FBXL18, INTS5, MUC1, PHKB, HGS, SAT1, SEMA3E, PTPRU, RAPGEFL1, GPR65, DOK7, TTC14, ZNF19, CACNA1F, OSBPL9, UBALD1, NOSIP, DBF4B, CSRNP3, PHLDA2, SETD1A, TNFRSF12A, ECM1, HMGCS2, ARC, INHBA, ZBTB7A, MPP7, MAP1S, MCM2, ASF1B, MMP15, ANKRD52, PRL, ZFP14, ADGRL1, SYTL4, IFRD2, CITED2, SLC2A12, ETV4, FRMPD3, ZNF763, FIBCD1, PIDD1, TFF1, CORO7, ESR2, SLURP1, SPRY4, IPO4, CACNA2D1, SMPD4, YDJC, ZNF354C, RERG, PLEKHB1, ZFP36L2, COL11A1, RBM14, ENPP5, RARB, ENDOG, MMUT, LOX, ACOX2, ANK2, ISYNA1, NLE1, ZNF791, ITGB4, IFT25, ATAD3A, DUSP2, BAIAP2, ZKSCAN1, ATAD3B, ZSCAN31, MFAP2, PROSER2, GRIA2, SPATA7, CAPSL, SNX6, CXCR4, THRSP, BORCS7, KDM7A, DGKZ, TP53INP1, THAP6, CEACAM6, ZIC2, ACY1, UNC5A, DOCK6, KMT5C, KLF16, KRT7, CALHM2, TRAPPC5, SH3PXD2A, RABGGTA, PPP2R2C, CLK1, LFNG, VIM, SOSTDC1, CCL2, PLXND1, ENTREP3, IGFBP7, FASN, NDUFS7, MSI1, PRICKLE3, CECR2, CDC42EP2, MRTFA, CACNA1H, TRPC1, SLX9, MED25, FNBP1L, CCDC124, MROH6, STRIP2, TGFB1, TONSL, NMI, ERAP2, AMN1, KCTD3, VASN, ATP13A4, NEK10, ZFP36, RBM42, RNASE4, LEPR, GNB2, ASB9, CTSV, GALNT18, GTF2H1, NRARP, MST1R, BDH2, ANXA1, PEX6, TMEM160, DPF1, FBRSL1, GASK1A, ANKRD1, CDT1, PPP1R13L, PGLYRP2, TCOF1, POC1A, DHX37, ADORA1, RPL8, ICAM1, SLC5A1, ARL15, CHN2, AJM1, ZNF628, EHD2, APOL6, TLNRD1, RAB9B, SPHK1, OAT, STEAP2, FGFR2, PIK3C2G, GNAT3, PPRC1, ECHDC1, MRPL4, POLD1, SESN1, S100A9, DCN, TRIM9, TFEB, NYNRIN, MGP, POM121C, C19orf47, USF2, RRP7A, RAI1, ZNF414, MESP1, TBXA2R, ASCL2, STUB1, BIN1, BAMBI, TSKU, ESPL1, NPR3, DDIT4, SOX4, SPINK13, SLC43A1, BICRA, BMPR1B, PLCXD1, RGS3, EPHB6, NUBP2, AK4, GGT5, ARHGEF1, SLC16A3, TOMM40, NKX3-1, TMEM102, RNF139, ADAM11, RETREG1, MIER2, TPRN, MEX3B, ZNF296, DMWD, APLP1, TWF2, MRPL12, KREMEN1, DSCAML1, BOK, CCL28, SLC25A6, NXPH4, ATP1B1, PCDH1, FMO3, C1QL4, RAB11B, CGRRF1, NTN4, NCF2, TP53I13, POLR1G, EPAS1, ITPRID1, NQO1, LRRC15, YPEL4, TUBG1, DTX1, IFIT1, GAMT, NEIL2, SF3A1, HSD17B8, FAM107B, ELOVL2, ALDH16A1, SLC45A3, CBARP, ADAT3, XRCC3, ATP6V1C2, SOX12, KMT2B, LYNX1, NUMBL, ICAM5, MAP7D1, TBX2, KLC2, ZNF302, RHOD, RARA, TIMM17B, HES4, CIC, SHISA9, EPB41L2, HPGD, ENTPD2, ADM5, TGM2, FCHO1, LRRC45, CCN2, FSD2, MS4A15, RIT1, RFX2, ITGAL, CYC1, JAM2, SAC3D1, ST3GAL5, ZNF491, CISD3, SCAMP4, ATP6V1E2, SAMD1, SOX9, AURKB, IFIT2, CDH10, PKMYT1, CDC20, LRWD1, CDR2L, GABRD, PRICKLE1, KLF9, PCDH7, ITGB8, KLHL28, SYNGR2, RADIL, EPGN, NECAB2, DOK1, RIPOR3, OPTN, TNFAIP3, MPP2, ESAM, TP73, SLC27A4, RAVER1, ENTPD3, DDX60L, CDC34, TUFM, PTCHD1, DNPH1, RPS5, PPM1J, COL5A1, CCNG2, PLEKHH3, EGFL7, LPAR2, MAB21L4, EEFSEC, NSMF, NABP1, FBXW5, WASHC1, EVPL, NPW, DLL1, ARSJ, CSMD2, NBEA, PPP1R14B, CYB5R4, KYAT3, CEACAM1, GLYATL3, ZNF397, RAD23A, PFAS, ALOXE3, NR2F1, SNX8, FAM20C, JUP, ECE1, DLX4, PHEX, STAT5A, MEF2C, SNAI1, ZNF676, PFKL, ZNF135, CD34, SP100, RBPMS2, RASGRP2, VTCN1, ABTB2, KLF5, VARS2, EPS15L1, C1orf226, SIPA1, TEAD3, TTYH1, SMAD3, DEPTOR, TGFB2, SACK1H, PRELP, KCNJ11, PIP5KL1, TRIM29, GALC, NECAB3, CDKN2B, SSBP4, GRIK1, RANGAP1, CTDP1, NPRL3, EPN3, PAPSS2, PRR5, FOXD1, SLC25A19, KIF26A, SRM, CYP26A1, CCDC86, SEPSECS, SPEF2, PLK1, SNCB, COL3A1, SERINC2, PYDC1, ARHGAP15, RPAP1, RRP9, RRAS, SLC25A11, CIAO3, MZT2B, CNOT3, AGR2, NOS1AP, REEP6, GPRIN1, HSPBP1, TRAPPC12, ZC3H3, VPS37B, TYRO3, LUM, WDR19, MISP, MAPK8, PTPN23, SLC7A5, MBD6, IL3RA, TENM3, INPPL1, DOP1A, TOP3B, ERBB4, IFITM3, FKBP4, SH3KBP1, PROM2, SRARP, ANKRD35, LPCAT2, HS3ST3B1, MRPL38, MARK2, TELO2, RRP1, AIFM3, SMCO3, MAMLD1, PTGER4, NRP2, COL27A1, ANGPT1, SLC25A1, PLCB3, SLC22A23, SLC16A1, CGNL1, AMZ1, MCAM, GASK1B, FGFR3, EBF4, MATN3, MAGEA10, SNCG, TNK2, RHOBTB2, FGF12, CSNK1E, EPHA8, SAMD9L, ATP6V1D, AHDC1, YIF1A, TRDMT1, CCDC25, TBC1D10B, ADAP1, CMYA5, ITGB6, GBP2, ZNF627, CPLX2, WDR62, ZNF222, GORAB, MAZ, ZNF35, ME3, IRS2, PLEKHF2, KCNN4, CYP2S1, EFS, IER5L, SH3BGRL, SLC24A3, SHISA2, FOXR2, DDO, KRCC1, PIK3R2, TMEM50B, C6orf141, ZBED5, RAB11FIP5, MT1X, PLEKHN1, ADGRF1, FRK, SRRM3, PAK4, NFATC2, RPS6KB2, GPRC5B, PRR12, ZDHHC17, GEMIN4, MT1F, TRIM2, GRM4, COQ8B, PDXP, TMEM126B, FILIP1L, CAMK2N2, ALDH1A3, VPS37C, RFNG, C6orf132, AZGP1, TLDC2, SULT2B1, NRGN, VASP, EPC2, TRPV6, APRT, PLAAT4, TMEM158, GATAD2A, NOTCH3, ZDHHC14, SERPINB5, SASH1, GATA4, CD36, ADAMTSL5, CDH19, PADI2, LY6E, RBM7, COL1A1, MAP4K1, NEDD9, DGKH, PFKFB3, NSUN5, FBXL6, PTAFR, TMEM141, CCDC97, CITED1, NPNT, EPB41L3, SUV39H1, SCAP, NBEAL2, FSTL3, NFATC1, DACT1, RSPH1, BBOF1, PLXDC2, MAP3K6, IL4R, NCMAP, FUCA1, MAST3, SORBS1, ZNF572, VPS51, SHISA8, SH3BP1, CRLF1, FOXC1, PYCR3, FARSA, TLR6, CYB5A, LRP2, SEMA6D, SLCO3A1, BOC, CPVL, TIMP3, SOX18, PIK3R3, PLEKHD1, ZNF841, HAGHL, SVIL, EHF, P3H2, HGH1, HMCN1, TRPC6, GPER1, ZNF787, AGAP2, ARHGAP42, JMJD4, XYLT1, GPAA1, SNPH, CDCA4, PPARGC1A, RLN2, CEBPA, RNF217, HCFC1, SLC13A2, EGLN2, RIMS4, HROB, ECSIT, POLRMT, LMOD1, ZMAT4, BMPER, PRR7, HTRA1, KRT19, PRSS23, PLEKHG4B, LMNB2, RASAL3, MGRN1, GPR63, SF3A2, CFAP69, LRRN1, PCYT1B, DCXR, JAG2, FAM171B, STARD8, GADD45GIP1, CD164, MCF2L2, CHSY3, SLITRK5, CPA4, MED23, ATP13A1, TINAGL1, TUBB2B, ZNF229, CCDC22, GPS1, DUSP7, STEAP4, PKP3, INPP4B, EFNA5, ATP5F1D, MLLT6, OSGIN1, CCDC85B, DIPK2A, LHFPL6, SHARPIN, ALDH2, TERT, GRIK3, SLFN5, TMPRSS3, CCDC85C, DEGS2, MMP17, BIRC3, RTBDN, CD22, LRFN1, FLRT3, GPD1, CLUL1, SIDT2, ADCY2, CXorf38, VPS8, INSYN1, LDLRAD1, LAMTOR3, DVL1, IMPACT, EIF4A2, C2CD4A, EFNB2, SHKBP1, ZNF25, RELL2, HAS3, KHSRP, NOC4L, TRAP1, WDR18, BRD4, MID1, KANK3, TRIM3, ARHGEF10L, TBL3, UBE2S, GALNT5, F12, TRIM47, CDC42EP3, VGLL1, CBLN2, DNAJC27, DHX30, LTBP4, TMEM238, TRIM52, KRT14, BARX2, RBBP8NL, FGFRL1, STC1, PROSER3, ZHX2, SGTA, DOHH, SLC16A2, PPP1R1B, CYP39A1, MBP, RTN2, PRG4, SCML1, ATOSA, SLC25A48, GLRB, TIGD7, TRPM8, RNPEPL1, XKRX, NTN1, R3HDM4, BTG2, MRPL2, NR4A2, LAD1, GIMAP2, CERS4, KIF12, ICAM3, IL32, FOXD2, FOLR1, ARRB2, KIF27, SCRIB, PRMT2IP, ZNF300, FHL2, ZNF511, CXCL14, PARP14, DDX54, POLR2A, CRTC1, PRCP, TXNIP, NPHP4, SUSD3, HPSE2, KLHL24, C8orf34, SCCPDH, FASTKD4, ARHGEF3, TLR1, SHMT2, SYNGAP1, PALM2AKAP2, CHADL, TMC8, SIGMAR1, AP2A1, SPDEF, IFT57, TICAM1, DNAH7, PWWP3B, STARD10, ADCY3, KCNK2, SLC39A2, RGCC, GFRA1, PTGS1, CTSS, PHGDH, CCNF, RAI2, KYNU, ZNF546, GAS2L1, WWTR1, BSPRY, CDC20B, FHL3, KCND1, PROS1, MGLL, ORM2, GNB1L, CGREF1, PALM, H3C6, RIGI, DOT1L, CLUH, RPP25, CYP26B1, PYCR1, THEM6, ITPK1, C1GALT1C1, BLK, SDC2, CD14, SLC6A14, CCDC85A, PFN2, CCT6B, OBP2B, CFD, ZBTB42, SYMPK, CNTN3, TYSND1, BCL2, LDAH, PPP6R1, C20orf204, SLC33A2, TMEM121, KAZALD1, FAM228B, FA2H, ERP27, RNF208, XAGE2, CYP4F22, H1-10, INF2, PLD1, ABCC11, SH3GL1, RNF126, CBFA2T3, LGR4, SERPINA3, CNOT12, ARL4D, GPC6, FBLN1, ETNK2, ZNF22, EEF2, TRIM28, PEX2, ATP6V0B, EIF4EBP1, CASP4, KRT80, FYN, ECE2, ST8SIA1, EPHB3, PRELID1, CACNA1D, CAMSAP3, CST3, S100A8, ABHD17A, HAUS7, CDC42EP5, PRAG1, KLHL15, DTX3L, PHYH, PRMT7, ITPR3, TLR3, LCN2, ZNF501, AGRN, RPS6KA4, SPARC, PCDH18, ENPP4, EEF1G, GIT1, TRIM11, NHERF2, GNAI1, CAMK1D, ANKRD49, NOC2L, TFAP2B, MYC, PNMA8A, EGLN3, KREMEN2, CFB, RNF223, KCNK3, SNAPC2, UBALD2, PXDNL, ATXN2L, SVEP1, RSU1, LRP5, DUSP4, NLGN1, ARHGAP40, SCNN1B, RIMS1, NDOR1, POLD2, ABCA3, EGF, ABCA7, ARMCX1, LRP3, CACNA1I, GBP1, ARAF, SDCBP, AHCY, TLL1, ANO3, WNT4, DTYMK, AXDND1, UBL3, LMX1B, TMEM201, CALD1, UBE2M, PELP1, CRTC2, HDAC11, NIPSNAP2, EXOSC4, FPR3, CAD, SAMTOR, ASMTL, CBLC, MSX2, CATSPERZ, INTS1, NOTCH1, TRH, YPEL2, STXBP5L, HID1, TK1, ADM, PHLDA3, CISH, CLDN5, NCLN, PPFIBP2, UPK1A, MMRN2, CHTF18, AMOT, SAMD11, CCDC78, TM4SF1, SLC5A12, APEH, ATP1A3, SLC6A17, PTGER2, RIPPLY3, NEK11, AGPAT4, NKAIN1, RNF145, SELENOM, ZBED8L, STON1, HCFC2, SEMA6B, ADAM22, ANKRD13B, PRKCD, COL5A2, CMIP, TPRG1, RNF157, METTL27, UGCG, BOP1, B4GALNT4, FAT1, IL27RA, MAF, CENPB, RTN4RL2, CREBL2, SNRK, FANCG, RECQL4, PIP, SMPD3, HSF1, ARRDC3, ANXA3, CUL4B, RHBDF2, EFNA3, FAM110A, ISG15, MKX, PGM2L1, INTU, FAM222A, ACER1, SLC52A2, CLIC3, SPTBN2, ARID3A, ZBED8, ROBO2, WNT10B, FAT3, G6PD, IGFBP4, AGR3, CTU2, ACTB, ARHGDIA
Column: DataSheet1.xlsx-A333fs_vs_Control-GeneID
Caption: Click here for additional data file

Genes (632): EPN3, CC2D1A, TNNC1, RASL11B, RGS16, PLOD2, DDX60, MEX3B, CHSY3, EIF4E1B, PTGES, FOXD2, SEC14L2, GNG11, NCKAP5L, TTYH1, SH3BGRL, HNRNPU, IRF7, SLITRK6, KRT18, GSTM2, HID1, DDX56, BOC, SEMA3A, SYT8, LRRN3, RECQL5, GDPD1, PLIN5, ZNF491, ZNF117, SRGAP3, COL21A1, NCF2, CXCL14, APOBR, DHX37, RAB20, CLDN1, SLC4A7, PXDNL, DSCAM, CYP27B1, CCN1, SHMT2, GYG2, TUBB2B, SCN1B, KCNMA1, PRR36, PFAS, PPP1R1B, LPCAT2, MBD6, TNFSF10, GJA3, EFHD1, SPTAN1, DISP2, DDX60L, IPO4, HELZ2, DHX58, MAP1S, CCN5, TLN1, CEBPA, BNIP3, CREBRF, STYK1, KIF27, ZNF385A, GCN1, ZNF296, GRIA2, GSDMB, TMEM123, ZYX, MTCL2, CCL28, GGT5, PRADC1, TRIM52, RCOR2, PLCE1, MUC1, TMEM45B, RBM14, RRP12, DDX39A, ABHD3, OGDHL, SLAMF9, UNC13D, TLR6, CYP2S1, PROS1, SEMA3C, SPAG4, ERO1B, SETD1A, RFX1, TVP23A, BMPR1B, VLDLR, IFITM10, SCAF1, KLHL28, TBCD, MAG, ZNF493, KIF13B, ZGRF1, PDPR, PDE5A, SLC16A1, FOXRED2, MATN2, IGF2R, PFKFB4, TRPM8, RARA, FLII, FRMD6, RNF223, STC1, MEIOB, ZNF628, SHISA9, SUSD4, NOC4L, TIMM10, AP2A1, ZNF25, SRCAP, ADAMTS20, FLNA, HSPB8, NOC2L, TRIM28, ZNF397, IFI6, ANKRD30B, ZNF841, BNIP3L, ETV1, ZMIZ1, EPHB3, PPP1R13L, MXI1, CSRNP3, SOD3, GET3, PDK1, RAG1, ZNF525, GLT8D2, SLC27A2, SAMD9L, ANKRD2, EHHADH, KRT4, SPINK4, CFB, FSD2, FIBCD1, TBC1D2, MED16, USP5, CUX2, IFITM3, AGBL3, EPAS1, TEX14, SLC7A5, EFCAB13, PCDH20, RETREG1, BAIAP2, KHSRP, STEAP1, EPHA4, PLAG1, RPS16, NPNT, ANKRD10, HLA-F, SUPT6H, STARD10, ZNF224, SHISA2, CLU, HACD4, NFIC, CEP126, ZNF302, CTSD, RPSA, SRGN, FASN, NRIP1, CAD, ATXN2L, LGALS8, IFIT1, ANXA3, GALNT5, WDR81, RNF139, SMTN, CLK1, ZNF546, RASL10B, ZNF738, HCFC1, RIGI, KRT13, AHCY, IGF2BP2, P4HA1, GNAT3, CYP4F22, IFIT2, RPAP1, CDC42EP3, ANXA1, NOL6, MAP6D1, GIPR, FAM228B, TCOF1, C9orf72, PTPN23, KCNC1, MRM1, CHD5, MSRB3, MCAM, FAM171B, UAP1L1, SEMA6B, RAB31, SLC5A12, TGM2, SPINK13, HERC6, SLC9A1, SCUBE2, GLRB, GOLGA7B, TYRP1, NKAIN1, SATB1, DOCK10, IER3, RRP9, CHN2, HK1, ZNF558, WDR6, USP45, HSD17B1, ENPP4, CYP4X1, RASSF8, MRTFA, PRPF8, RIMKLA, S100A14, CCNL1, HSPG2, PRKAR1B, SRARP, LOX, RPS29, EREG, NUP214, PRKDC, HEPHL1, CCDC88A, CXXC4, SPARC, FOXP4, MRPL54, ITM2A, TPRG1, GPR146, NDRG1, AREG, TIMM8B, UQCC2, ZC3H18, JUN, RPS5, MAD1L1, CPEB2, GSTM4, MEF2C, ARRDC3, KLHL31, RSRP1, APEH, BOP1, GPNMB, RERG, CA11, DIPK1A, C6orf132, ZNF14, FREM2, VEGFA, NPM3, SLC35F6, CITED1, GRM4, ABRAXAS1, ELOVL6, PARP14, MKX, FBRS, ANGPT1, SNRNP200, MYH9, SNTB1, MFAP2, H4C3, NUP188, CRYM, TRPC1, NXPH3, NUPR1, EHD1, ZNF460, ATN1, CLPSL1, SLC6A14, PRR12, ADCY9, PALMD, ZNF550, TRIQK, PIP, SLC25A27, TMEM201, CASKIN2, CCDC39, SOX6, PAPSS2, CDH19, BTBD8, C8orf34, FAM227A, POM121C, SOSTDC1, UPK3B, KLF9, NAA38, TNS3, LHX1, TTC14, CHCHD6, PRKAR2B, CA9, OASL, GOLGA8B, MTUS1, BAG6, SLC1A4, WFS1, KCTD3, PDE4A, AK7, SF3A1, ALDH16A1, ZDHHC2, LCA5, IFITM1, SEMA3G, IVL, OAS1, FAS, PRRX2, GALNT7, CCDC82, LPAR6, L3MBTL3, COL12A1, GRB14, CD109, SLC2A10, CXCR4, PLA2G3, PELI1, MAPK8IP2, CLCN7, NDUFS6, ABCC12, PPFIA4, LDLRAD1, SNX14, GJC3, FLNB, TBL3, CPNE8, ZNF331, KCNF1, ISG15, EFEMP2, L1CAM, GJA1, CCDC150, ETV4, INHBB, KCNK2, HUWE1, GNAI1, ZNF418, GRIK4, R3HCC1L, ATP6V1C2, APOL6, EFNA5, HPGD, DDB1, SLC25A11, BIRC3, GEMIN4, NEK10, EVPL, DNAJC12, ZBTB18, BICRA, CFAP206, C1GALT1, OPLAH, MYO1C, RTBDN, C15orf62, SLC16A9, XKRX, CNOT3, INTS6L, SKAP2, VARS1, AOPEP, THRSP, KIF26A, ADAMTSL5, SP100, PLEC, MAPKAPK3, IFIT3, MYC, ACTG1, IFIH1, KREMEN2, ATG2A, KDM3A, BFSP1, UBA1, OAS2, NCOR2, LONP1, AZGP1, MMP16, IFI27, RPLP0, FKBP14, SYTL4, IRF9, LRP2, LCA5L, C6orf141, ZNF83, BCL3, RAB6B, SLC16A14, SULF1, HMGCLL1, RIMS2, SLC25A48, CCDC144A, FAM161A, EPGN, DEGS1, CPAMD8, GCNT2, AGRN, SMAD3, PHEX, NFKBIZ, IRAK4, SF3A2, ACTB, PREX1, GPR37L1, INTS1, S1PR5, IL6R, B4GALT6, RIPOR1, COL3A1, IQCN, CISH, GOLGA8A, VPS18, RPL35, SH3KBP1, ASB9, MCHR1, ADH1C, AARS1, PGLYRP2, PDK4, NPRL3, PRSS23, NAPEPLD, MCIDAS, AMOTL1, TSC2, SLC2A12, LUC7L3, PHLDA1, LAD1, TLR3, MATCAP2, MN1, EDC4, BRD4, POLR2A, NPHP3, ST3GAL5, RPTOR, NUAK1, TUBB8, HAS2, ZBED8, GSTM3, ABLIM3, ITGB4, SYNGR3, ZNF501, MED23, IFT80, HGH1, RAVER1, POTEE, MED12, JAZF1, ICAM5, TMEM45A, MSS51, NPY1R, CREBBP, ZNF574, ATP1A3, CD36, HES2, HDAC9, ACSM3, PRAG1, TENM3, AQP3, AGAP4, EHD2, COL16A1, MAP3K8, IFIT5, DENND5B, ANXA6, OR10AD1, MX1, ENPP5, DLX3, KRT8, ZNF596, PANX2, PELP1, NAB1, BDKRB2, SART1, VAC14, ZNF684, TMEM64, DNAI7, OGDH, FGD3, VCX2, LAMP3, HOXA3, DDIT4, ITGB6, S1PR2, SLC40A1, PJVK, RBBP8, ZC3H3, MSX2, TCF7L1, CCDC97, TRIM59, EFNA2, LHFPL6, SLC16A3, CCDC86, FBXL18, POMK, ZNF532, KHDC4, PPP1R3G, CD58, NREP, ZNF676, CHERP, CLUH, IGFBP5, GAL3ST1, GPRC5B, MCM2, TNFRSF11A, SNCAIP, H3C6, EGR3, ZNF396, MGAT3, AMY2B, MMRN2, XAF1, A4GALT, ADCK1
Column: DataSheet1.xlsx-C321fs_vs_Control-GeneID
Caption: Click here for additional data file

Paper: PMC8831884
